Paper: PMC8455365
Source: Rummagene, which extracts columns of genes from supplementary tables. Genes are given as human symbols even where the study used another organism, and not in the table's order.

Column: mmc2.xlsx-Sheet1-Unnamed_2; mmc2.xlsx-Sheet1-Unnamed_4; mmc2.xlsx-Comparison-B1_DOWN; mmc1.xlsx-Supplementary_Table_4-Unnamed_7
Caption: Supplementary Table S6
Genes (117): ABCA2 ABCA3 ALKAL2 AOX1 AQP3 ARL4D C2CD4A CCN1 CCN2 CCNP CD200 CD83 CD9 CLGN COL4A1 COL9A3 CPXM2 CRTC2 DACT2 DDX43 DEPP1 DPP10 DRAM1 ECM1 EEF1AKMT3 FAM241B FBXO27 FGD5 FOXO6 GALNT18 GALNT8 GLYATL2 GPX3 GRIA4 GTPBP2 HENMT1 HLA-DRB5 HLF ILDR2 INPP5E ITGB2 ITLN1 KIAA1586 KIF18B KTI12 MICB MIF MT1A MT1G MT3 MYH4 MYRIP NEFH NELL2 NID2 NKD1 NT5DC2 NT5M NTRK2 OR51E1 OTUD1 P3H3 PARD6G PDCL PDE4A PDE6B PDGFB PHACTR1 PIGZ PIM1 PITX1 PLEKHG4 PLXND1 PPIL6 PROCA1 PTP4A3 PXYLP1 QPCT QPCTL RAB38 RAD51C RAD54B RETNLB RGS14 RHBDL1 RND1 RNF144B RNFT2 SCG3 SDC2 SETD9 SLC25A30 SLC28A2 SLC39A8 SORD STOX2 SV2A TBX19 TCF7L1 TFB2M THBS2 THOC3 TIGD3 TIMP3 TMEM63B TSPAN33 WASHC1 WFDC2 YBX2 ZBTB10 ZBTB49 ZNF300 ZNF662 ZNF682 ZNF772 ZNF90 ZNF93

Column: mmc2.xlsx-Sheet1-Unnamed_8; mmc2.xlsx-Comparison-B1_UP
Caption: Supplementary Table S6
Genes (63): ANKRD13B ANXA10 B4GALNT4 BST2 CARD11 CCDC170 CCL5 CDNF CEACAM5 CTTNBP2 CXCL5 CYP1A1 CYP2C9 DMBT1 DNAJC15 ENPP7 FAIM FFAR4 FGL2 FOLH1 GAD1 GBP3 H2AC14 H2BC4 H2BC5 H4C8 HLA-DPA1 HLA-DRB1 IGF2BP3 IL33 IL7 KCNAB3 KLK7 MAP9 MUC1 MVB12B MYEOV NBPF10 NBPF3 NCF4 NIBAN1 ONECUT2 OTOP3 PALM2AKAP2 PBX2 PCDH7 PDE10A PIPOX PTPN13 RARRES1 SAMD9L SLC7A6 SLC9B2 SLFN12 SLFN5 TCTA UGT1A1 UGT1A7 UQCRHL VSIR VSNL1 ZFP69B ZNF169

Column: mmc2.xlsx-Sheet1-Unnamed_10; mmc1.xlsx-Supplementary_Table_4-Unnamed_15
Caption: Supplementary Table S6
Genes (61): ANKRD13B ANXA10 B4GALNT4 BST2 CARD11 CCDC170 CCL5 CDNF CEACAM5 CTTNBP2 CXCL5 CYP1A1 CYP2C9 DMBT1 DNAJC15 ENPP7 FAIM FFAR4 FGL2 FOLH1 GAD1 GBP3 H2AC14 H4C8 HLA-DPA1 HLA-DRB1 IGF2BP3 IL33 IL7 KCNAB3 KLK7 MAP9 MUC1 MVB12B MYEOV NBPF10 NBPF3 NCF4 NIBAN1 ONECUT2 OTOP3 PALM2AKAP2 PBX2 PCDH7 PDE10A PIPOX PTPN13 RARRES1 SAMD9L SLC7A6 SLC9B2 SLFN12 SLFN5 TCTA UGT1A1 UGT1A7 UQCRHL VSIR VSNL1 ZFP69B ZNF169

Column: mmc2.xlsx-Sheet1-Unnamed_14; mmc2.xlsx-Sheet1-Unnamed_16; mmc2.xlsx-Comparison-B2_DOWN; mmc1.xlsx-Supplementary_Table_5-Unnamed_7
Caption: Supplementary Table S6
Genes (208): ABCC4 ABTB3 ACSS3 AGT AHNAK2 ALKAL2 ALKBH2 ANO5 ANXA6 APOC3 AQP1 ARHGEF19 ARHGEF39 ASCL2 AXIN2 BICD1 C3orf52 CCDC106 CCDC175 CCDC24 CD200 CD8B CDCA7 CDK5R1 CELF5 CENPH CENPN CFTR CHGA CHGB CILP2 CLCA1 CLU CNTN3 CNTN4 COL1A1 CPQ CPXM2 CRYM CUTC CXCL1 CXXC4 CYP4X1 DAB1 DACT2 DHRS9 DPP10 DTNA DUT ECM1 ECM2 EEF1A2 EEF1E1 ELAPOR1 ENC1 EREG ERO1B EXOSC5 F7 FAM184A FAM50B FBXO17 FCGBP FGD5 FIGNL1 FLYWCH2 FNBP1 FOXA2 G0S2 GABBR1 GCG GPHRA GPX3 GRAMD1A GRIA4 GSDMA HAAO HAUS5 HES6 IFNLR1 IFT25 IL17RB INHBB KCNAB2 KHDRBS3 KIF3C KRABD1 KYAT1 LAMB1 LCA5 LEF1 LGR5 LIMK1 LIN7A LOXL1 LRAT LRP8 MCM2 MCM6 MELTF MEX3A MIF MSI1 MT1A MT1E MT1G MT2A MT3 MYH4 NBPF9 NDN NEFH NELL2 NEURL2 NOTCH1 NPM3 NRIP3 NRSN2 NRTN NT5M NTS NUP210 OBSL1 OSBPL6 OTUD1 OXER1 P4HTM PADI1 PDE4A PDE6B PDGFC PF4 PGGHG PHACTR1 PHLDA1 PHYHIPL PID1 PIEZO1 PLAGL1 PLEKHG4 PLTP POLE2 PPM1N PPP3CC PRKAA2 PRKG1 PSTPIP2 PTAFR PTGES PTPRD PTPRM PXYLP1 PYY RAB3B RAP1GAP2 RETNLB RFC4 RGMB RGS16 RHOV RIMKLB RNASE1 RNF144B RNF157 ROBO3 RPRML SCG3 SCGN SCN9A SDC2 SERPINA4 SLC39A8 SLCO4A1 SLCO4C1 SMOC1 SORD SOX9 SPAG5 SPINDOC SPINK1 SST ST6GAL1 STAC3 STK33 SYNE4 SYT11 TACSTD2 TARS2 TBX19 THBS2 TMEM70 TMIGD1 TOMM34 TPH1 TSPYL5 TUBB2B ULK2 USP13 WASHC1 WDR91 WIPF1 ZNF211 ZNF250 ZNF337 ZNF503 ZNF844 ZSCAN18 ZSCAN22

Column: mmc2.xlsx-Sheet1-Unnamed_20; mmc2.xlsx-Sheet1-Unnamed_22; mmc2.xlsx-Comparison-B2_UP; mmc1.xlsx-Supplementary_Table_5-Unnamed_15
Caption: Supplementary Table S6
Genes (113): ADAM28 ADGRF1 ADGRG7 ADH1C AKR1C1 ALDH1A3 ANGEL2 ANXA10 ANXA13 APOL4 ASL B3GALT5 B4GALNT4 BCO2 BTNL3 CD36 CDNF CEACAM5 CHURC1 CROT CXCL5 CYP1A1 CYP2C9 DISP1 DMBT1 DNAJC15 DUOX2 DUSP4 ENOSF1 ENPP1 ERAP1 FGF19 FMO5 FOLH1 GALNT7 GATM GBP3 GCNT1 GDA GSTM3 H2AC6 H2BC5 HLA-DRB1 HNF4G IGF2BP3 IGFBP3 IL20RA IL33 IQGAP2 ISX KCNJ13 KIZ KLK10 KLK7 LGALS9C LIAT1 MAP9 MEGF8 MICAL3 MMP28 MPC1 MS4A8 MTERF2 MYEOV MYH10 NAPRT NBEAL1 NBPF3 NDST1 NEXN ONECUT2 PAX8 PBLD PCDH7 PCSK5 PDE10A PKIB PLA2G2A PLAC8 PLCE1 PLEC RARRES1 RBKS REC8 REG1A REG1B SACK1A SACK1B SGK2 SGPP2 SLC11A2 SLC6A20 SLFN12 ST8SIA6 STAG1 SULT1A1 SULT1B1 SYT12 TLR6 TM4SF4 TMEM229A TMPRSS3 TNFAIP2 TPPP TRPM6 TSHZ2 VCAN VLDLR VSIR XRCC4 ZBTB7C ZNF17 ZNF544

Column: mmc2.xlsx-Comparison-32_common_elements_in_B1_DOWN_and_B2_DOWN
Caption: Supplementary Table S6
Genes (32): ALKAL2 CD200 CPXM2 DACT2 DPP10 ECM1 FGD5 GPX3 GRIA4 MIF MT1A MT1G MT3 MYH4 NEFH NELL2 NT5M OTUD1 PDE4A PDE6B PHACTR1 PLEKHG4 PXYLP1 RETNLB RNF144B SCG3 SDC2 SLC39A8 SORD TBX19 THBS2 WASHC1

Column: mmc2.xlsx-Comparison-25_common_elements_in_B1_UP_and_B2_UP
Caption: Supplementary Table S6
Genes (25): ANXA10 B4GALNT4 CDNF CEACAM5 CXCL5 CYP1A1 CYP2C9 DMBT1 DNAJC15 FOLH1 GBP3 H2BC5 HLA-DRB1 IGF2BP3 IL33 KLK7 MAP9 MYEOV NBPF3 ONECUT2 PCDH7 PDE10A RARRES1 SLFN12 VSIR

Column: mmc2.xlsx-Comparison-176_elements_included_exclusively_in_B2_DOWN
Caption: Supplementary Table S6
Genes (176): ABCC4 ABTB3 ACSS3 AGT AHNAK2 ALKBH2 ANO5 ANXA6 APOC3 AQP1 ARHGEF19 ARHGEF39 ASCL2 AXIN2 BICD1 C3orf52 CCDC106 CCDC175 CCDC24 CD8B CDCA7 CDK5R1 CELF5 CENPH CENPN CFTR CHGA CHGB CILP2 CLCA1 CLU CNTN3 CNTN4 COL1A1 CPQ CRYM CUTC CXCL1 CXXC4 CYP4X1 DAB1 DHRS9 DTNA DUT ECM2 EEF1A2 EEF1E1 ELAPOR1 ENC1 EREG ERO1B EXOSC5 F7 FAM184A FAM50B FBXO17 FCGBP FIGNL1 FLYWCH2 FNBP1 FOXA2 G0S2 GABBR1 GCG GPHRA GRAMD1A GSDMA HAAO HAUS5 HES6 IFNLR1 IFT25 IL17RB INHBB KCNAB2 KHDRBS3 KIF3C KRABD1 KYAT1 LAMB1 LCA5 LEF1 LGR5 LIMK1 LIN7A LOXL1 LRAT LRP8 MCM2 MCM6 MELTF MEX3A MSI1 MT1E MT2A NBPF9 NDN NEURL2 NOTCH1 NPM3 NRIP3 NRSN2 NRTN NTS NUP210 OBSL1 OSBPL6 OXER1 P4HTM PADI1 PDGFC PF4 PGGHG PHLDA1 PHYHIPL PID1 PIEZO1 PLAGL1 PLTP POLE2 PPM1N PPP3CC PRKAA2 PRKG1 PSTPIP2 PTAFR PTGES PTPRD PTPRM PYY RAB3B RAP1GAP2 RFC4 RGMB RGS16 RHOV RIMKLB RNASE1 RNF157 ROBO3 RPRML SCGN SCN9A SERPINA4 SLCO4A1 SLCO4C1 SMOC1 SOX9 SPAG5 SPINDOC SPINK1 SST ST6GAL1 STAC3 STK33 SYNE4 SYT11 TACSTD2 TARS2 TMEM70 TMIGD1 TOMM34 TPH1 TSPYL5 TUBB2B ULK2 USP13 WDR91 WIPF1 ZNF211 ZNF250 ZNF337 ZNF503 ZNF844 ZSCAN18 ZSCAN22

Column: mmc2.xlsx-Comparison-88_elements_included_exclusively_in_B2_UP
Caption: Supplementary Table S6
Genes (88): ADAM28 ADGRF1 ADGRG7 ADH1C AKR1C1 ALDH1A3 ANGEL2 ANXA13 APOL4 ASL B3GALT5 BCO2 BTNL3 CD36 CHURC1 CROT DISP1 DUOX2 DUSP4 ENOSF1 ENPP1 ERAP1 FGF19 FMO5 GALNT7 GATM GCNT1 GDA GSTM3 H2AC6 HNF4G IGFBP3 IL20RA IQGAP2 ISX KCNJ13 KIZ KLK10 LGALS9C LIAT1 MEGF8 MICAL3 MMP28 MPC1 MS4A8 MTERF2 MYH10 NAPRT NBEAL1 NDST1 NEXN PAX8 PBLD PCSK5 PKIB PLA2G2A PLAC8 PLCE1 PLEC RBKS REC8 REG1A REG1B SACK1A SACK1B SGK2 SGPP2 SLC11A2 SLC6A20 ST8SIA6 STAG1 SULT1A1 SULT1B1 SYT12 TLR6 TM4SF4 TMEM229A TMPRSS3 TNFAIP2 TPPP TRPM6 TSHZ2 VCAN VLDLR XRCC4 ZBTB7C ZNF17 ZNF544

Column: mmc2.xlsx-Comparison-85_elements_included_exclusively_in_B1_DOWN
Caption: Supplementary Table S6
Genes (85): ABCA2 ABCA3 AOX1 AQP3 ARL4D C2CD4A CCN1 CCN2 CCNP CD83 CD9 CLGN COL4A1 COL9A3 CRTC2 DDX43 DEPP1 DRAM1 EEF1AKMT3 FAM241B FBXO27 FOXO6 GALNT18 GALNT8 GLYATL2 GTPBP2 HENMT1 HLA-DRB5 HLF ILDR2 INPP5E ITGB2 ITLN1 KIAA1586 KIF18B KTI12 MICB MYRIP NID2 NKD1 NT5DC2 NTRK2 OR51E1 P3H3 PARD6G PDCL PDGFB PIGZ PIM1 PITX1 PLXND1 PPIL6 PROCA1 PTP4A3 QPCT QPCTL RAB38 RAD51C RAD54B RGS14 RHBDL1 RND1 RNFT2 SETD9 SLC25A30 SLC28A2 STOX2 SV2A TCF7L1 TFB2M THOC3 TIGD3 TIMP3 TMEM63B TSPAN33 WFDC2 YBX2 ZBTB10 ZBTB49 ZNF300 ZNF662 ZNF682 ZNF772 ZNF90 ZNF93

Column: mmc2.xlsx-Comparison-38_elements_included_exclusively_in_B1_UP
Caption: Supplementary Table S6
Genes (38): ANKRD13B BST2 CARD11 CCDC170 CCL5 CTTNBP2 ENPP7 FAIM FFAR4 FGL2 GAD1 H2AC14 H2BC4 H4C8 HLA-DPA1 IL7 KCNAB3 MUC1 MVB12B NBPF10 NCF4 NIBAN1 OTOP3 PALM2AKAP2 PBX2 PIPOX PTPN13 SAMD9L SLC7A6 SLC9B2 SLFN5 TCTA UGT1A1 UGT1A7 UQCRHL VSNL1 ZFP69B ZNF169

Column: mmc1.xlsx-Supplementary_Table_1-Unnamed_7
Caption: Supplementary Table S1 to S5
Genes (422): AAMP AASDH ABCA2 ABCA3 ABHD17C ABL1 ABT1 ACAT2 ACTN4 ACTR1B ACVR1B ACYP1 ADAM8 ADH5 ADPGK AHSA1 AK2 AKAP6 AKNA ALKAL2 ALKBH3 ALKBH5 ANO8 AOX1 AP5Z1 ARAP1 ARHGAP45 ARHGEF2 ARK2N ARL4D ARL8A ARPC1A ARRB2 ATAD1 ATP1B2 ATP5F1C ATP5F1D ATP5MG ATP6V1B2 ATRN B4GALT3 BBOF1 BBS2 BCDIN3D BDH1 BIRC2 BLOC1S2 BRAT1 BSG BSPRY BTF3L4 C12orf76 C2CD4A C2CD4B C3orf52 C5orf15 CA9 CALM3 CCDC24 CCN1 CCN2 CCNP CD200 CD83 CD9 CDK5R1 CDX2 CEACAM6 CEMIP2 CENPN CENPQ CHCHD10 CITED2 CKB CLCN6 CLDN4 CLDN7 CLEC11A CLGN CLU CLUH CNN3 COLGALT1 COPS7A COQ8A COX17 COX19 COX6C CPSF1 CPXM2 CRTC2 CTDSP2 CUEDC2 CXXC4 CYSTM1 DACT2 DDOST DEPP1 DHCR24 DHCR7 DMWD DOCK10 DPF2 DPP10 DPYSL2 DRAM1 DSN1 DUSP11 DXO ECM1 EEF1AKMT3 ELAPOR1 ENTPD2 EPHB4 EREG FA2H FAM219A FAM241B FBXO27 FGD5 FLCN FNBP1 FNTA FURIN FXR2 GAA GABPB1 GALNT18 GALNT8 GANAB GET1 GID8 GLB1 GLYATL2 GMPR GPHRA GPX3 GRAMD1A GRAMD1B GRB7 GRIA4 GSN GTF2H5 GTPBP2 GUCD1 GUSB HECA HELZ2 HEXA HEXB HLA-A HLF HMCES HPCAL1 HSF2 IDUA IER5 IFI30 IFT27 IGFBP2 ILDR2 INAFM2 ING4 INPP5E INSR ITGB2 ITGB5 JUP KCNAB2 KCTD5 KIAA1586 KIAA2013 KLF11 KLHDC3 KMT5C KRTCAP3 KTI12 LASP1 LLGL2 LMAN2 LMTK1 LNX2 LRIG1 LRRC41 LRRC42 LSR MAP2K3 MAP3K7 MAPK7 MAPKAPK2 MATN2 MCM2 MED25 MEST MFF MGST3 MICA MICB MIF MKS1 MLXIPL MNX1 MORF4L1 MRPL34 MRPS14 MT1A MT1G MT1X MT2A MT3 MYH4 MYL12B MYO1D NDRG1 NDUFA3 NECTIN1 NEFH NELL2 NEURL1B NFATC4 NKD1 NPM3 NRAS NSMCE4A NT5DC2 NT5DC3 NT5M NTRK2 NUDT21 NUP210 OAF OCIAD1 OR51E1 OSGIN2 OSR2 OTUD1 P4HA1 P4HTM PABPN1 PAIP2 PAK1 PAPLN PARD6G PARL PARP16 PATL1 PBXIP1 PCSK1 PCYOX1L PDCL PDE4A PDE6B PDE6D PDGFB PER1 PHETA2 PHF13 PHLDB1 PHPT1 PIGZ PIK3IP1 PIM3 PKDCC PLEKHG4 PLXNB2 PLXND1 POLR2C POLR2M POMT2 PPP1R13L PPP1R35 PPP2R2D PPP4C PROCA1 PRR14 PRR15 PRSS23 PSMB1 PTP4A3 PTPRF PTPRM PXYLP1 QPCTL RAB11B RAB38 RAB5B RABL2A RAD23A RAD51C RALGDS RBM24 RCC1 REPIN1 RETNLB RETSAT REXO2 RGS14 RHBDL1 RHNO1 RHOB RHOV RMND5A RNASE1 RNASET2 RND1 RNF10 RNF126 RNF144B RNF44 RNPS1 ROBO3 RORA RPL18A RPN1 RPS3A RUBCNL S100A4 SCD SCG3 SCYL1 SDC2 SDHC SEC61G SETD9 SHMT1 SIRT4 SLC12A4 SLC25A30 SLC28A2 SLC29A1 SLC30A1 SLC35B2 SLC39A11 SLC39A8 SLC44A3 SLC66A3 SLC6A6 SLCO4A1 SMOC1 SORD SPAG7 SPINDOC SPINT2 SPNS2 SRPK2 SSBP2 ST6GAL1 STARD7 STK17A SUN1 SUN2 TARDBP TBX19 TCF7L1 TCIRG1 TEAD3 TECR TFB2M TGFBR3 THAP11 THBS2 THOC3 TICAM1 TIGD3 TIMP3 TLE4 TLNRD1 TM2D3 TMED1 TMEM109 TMEM120B TMEM129 TMEM171 TMEM179B TMEM230 TMEM242 TMEM63B TMEM70 TMEM87A TMSB10 TNFRSF10B TNS2 TPD52L2 TRAF4 TRAPPC4 TRIM23 TRPT1 TSEN54 TTC21B TTYH3 TUBB2B TYK2 UAP1 UBE2D2 UNC93B1 USF2 USP22 VAV2 VMA22 VOPP1 VPS72 WASHC1 WDR6 WFDC2 WIPF1 WIPF3 YDJC YJEFN3 ZBTB10 ZBTB18 ZBTB5 ZDHHC2 ZDHHC7 ZNF227 ZNF300 ZNF362 ZNF503 ZNF662 ZNF681 ZNF682 ZSCAN18 ZSCAN9

Column: mmc1.xlsx-Supplementary_Table_1-Unnamed_15
Caption: Supplementary Table S1 to S5
Genes (389): ABAT ABLIM1 ACAA2 ACER3 ACOT7 ACTL6A ACTR2 ADAM28 ADAT1 ADGRA3 ADGRG6 AFG2A AGL AIG1 AKIRIN1 ALDH3A2 ANGEL2 ANKIB1 ANKRD13B ANKRD13C ANXA10 AP2A1 APC AQR ARFGEF3 ARFIP1 ARHGAP26 ARHGAP32 ARHGEF12 ARL14 ARMC7 ASCC3 ASNSD1 ATP2B1 ATP7B ATR ATXN7L3B B4GALNT4 BAHCC1 BAIAP2L2 BCCIP BCLAF1 BIRC3 BIRC6 BLOC1S5 BLTP1 BLTP3B BMPR2 BORCS7 BST2 BTBD3 BZW1 CALM1 CCDC170 CCDC69 CCDC71 CCL5 CCNYL1 CDC14B CDC42BPA CDNF CEACAM5 CENPT CEP104 CGN CHCHD6 CHD3 CHURC1 CIZ1 CLTCL1 CMTM6 CNDP2 CORO2A CRACD CRBN CREB3L3 CRYBG3 CXCL5 CYP2C9 DCTN1 DDX60L DHFR2 DHX29 DHX9 DICER1 DISP1 DLD DLG1 DMBT1 DMXL2 DNAJC10 DNAJC15 DNAJC24 DNAL1 DNM1L DNTTIP2 DYNC1LI1 EDC3 EEF1A1 EEFSEC EFNB2 EFR3A EHMT1 EIF2B3 EIF3K EIF4G1 EIF4G3 EMB ENDOD1 ENOSF1 ENPP7 EP300 EP400 EPG5 ERC1 ERCC6L2 ERN2 EVI5 EXOC6 FAIM FAT1 FBP1 FBXL19 FBXW11 FFAR4 FGL2 FKBP15 FKBP1C FMN1 FOLH1 FUT6 G3BP2 GAD1 GALK2 GALNT1 GALNT5 GALNT7 GBP3 GCNT1 GGT6 GOLM1 GPAT3 GSTCD H1-3 H2AC14 H2AC20 HACD2 HCFC2 HEATR5A HECTD1 HERC1 HIF1A HLA-DPA1 HLA-DRB1 HMBS HMOX2 HNF4G HOXA1 HPS5 HSD17B4 HSD3B7 HSPA4 HSPH1 HYCC1 IFI27 IFI35 IFIH1 IFIT5 IFITM3 IGF2BP3 IL1RN IL33 IMMP1L INO80 INO80D INPP1 IQGAP1 IQGAP2 ISX ITCH JAK2 KCNAB3 KIAA1671 KIF21A KIFAP3 KLHL27 KLK7 KRT20 LAP3 LEPROT LITAF LMTK2 LPP LRRC8B LSG1 LYN MALRD1 MAP9 MCPH1 ME2 MECOM MED13L MET MICAL2 MICALL1 MICU2 MINDY1 MIOS MLKL MLYCD MPC1 MR1 MRTFB MSH3 MTFR1L MTOR MUC1 MUC2 MVB12B MYCBP2 MYEOV MYOF MYRFL NAB1 NARS1 NBEAL1 NBPF10 NBPF3 NCALD NCF4 NDUFA13 NECTIN3 NME7 NRIP1 NUDT3 ODR4 ONECUT2 OTUB2 PALM2AKAP2 PAPSS2 PARK7 PARP14 PARP4 PARP8 PBX2 PCDH7 PCSK5 PDE10A PDE5A PDX1 PHACTR4 PHF20L1 PIPOX PKN2 PLEC PMM2 PNPT1 POLE4 POR PPAN PPP2R3C PRKAR2A PSMD14 PTGES2 PTP4A2 PTPMT1 PTPN13 PTPN18 RAB3GAP2 RAB3IP RALGAPA2 RANBP2 RARRES1 RBBP5 RBKS RBL1 RBM39 REG1B RNF213 RNF216 RNF4 RO60 ROCK2 RREB1 RRP12 RSPRY1 RWDD3 S100A16 SACK1A SACK1B SAMD12 SAMD9L SATB2 SCFD2 SCO1 SCRN3 SCYL2 SEMA6D SENP2 SERBP1 SETD2 SETX SF3B3 SGK2 SGK3 SGPP2 SH3RF1 SI SKIL SLC46A3 SLC49A4 SLC60A2 SLC6A20 SLC7A6 SLFN12 SLFN5 SMARCA5 SMLR1 SNPH SNX6 SOCS6 SOWAHB SPECC1 SPTBN1 SQSTM1 SRFBP1 STAG1 STXBP3 STXBP4 SUB1 SUGP1 SULT1A1 SULT1B1 SUPT20H SYNJ2BP TAF15 TBC1D22A TCTA THAP2 TINAG TJP1 TLCD1 TLCD2 TMEM63A TMEM87B TMPRSS3 TNFAIP2 TNFRSF1B TNPO1 TNRC6B TPM3 TRAPPC10 TRAPPC8 TRIM16 TRIM2 TRIP11 TSHZ2 UBAP2L UBE2K UBLCP1 UBR5 UGGT1 UGT1A7 USP46 VANGL1 VPS13C VPS41 VPS53 VRK2 VSIR VSNL1 WAPL WARS1 WASHC4 WASL WDR82 WNK1 XDH YWHAB ZBTB38 ZFP69B ZFYVE16 ZMPSTE24 ZMYND11 ZNF235 ZNF512B ZNF518A ZNF562 ZNF638

Column: mmc1.xlsx-Supplementary_Table_2-Unnamed_7
Caption: Supplementary Table S1 to S5
Genes (285): ABCA3 ABCA5 ACAP3 ACSF2 ACSF3 ACSS2 ACY1 ADCY4 ADGRG7 ADI1 AKR1C1 AKR1C2 ALDH3B1 ALDH5A1 AMN ANAPC15 ANO7 AP3S2 APOC1 APOL4 ARFRP1 ARHGAP8 ARHGDIG ARHGEF11 ARHGEF5 ASL ASPA ATAD2B ATG14 ATG2B ATG4D ATMIN AVEN B3GALT5 BEND7 BICDL2 BMP3 BNIP2 BTN1A1 BTNL3 C1orf115 C3orf62 CAMK2G CAMSAP2 CBLC CCNDBP1 CCS CD36 CDC42EP5 CEP350 CHST12 CHURC1 CIITA CILK1 CLDN18 CLK4 CNN2 CORO7 COX6B2 CPEB3 CRAT CREBRF CROT CSK CSTA CTSK CTSZ CUL9 CYB5R4 CYP2C9 CYP3A5 CYTH2 CYTH3 DBNDD1 DCTN5 DDI2 DENND6B DHX8 DNAJB12 DNAJC24 DOCK1 DST EFCAB5 EHBP1L1 EMILIN2 ENOSF1 ENPEP EPC2 EPHX1 EPN1 ERVK3-1 EVL EZH1 FAM13A FBH1 FBXO33 FBXO41 FHIP2B FKBP1C FMO5 GABARAP GATM GCNT4 GDA GLYCTK GMCL1 GNA11 GPATCH2 GRAMD1B GSTM1 H2AC6 H2BC5 HDLBP HECTD4 HELB HENMT1 HEXIM1 HEXIM2 HGSNAT HMOX1 HOXC6 HRH2 HSD17B11 HSD17B14 HYPK INCENP INO80D INO80E INTS3 INTS4 IP6K1 IREB2 ISX JARID2 KCNJ13 KCP KDELR2 KDM2A KHK KIF1B KIF1C KLHL24 KLK1 KMT2D LMBR1L LRP1 MAD1L1 MAGI1 MAP1LC3A MAP3K11 MAP4K4 MED15 MGAM2 MIB2 MICAL3 MINDY2 MMP28 MOCS1 MPST MVD MXD4 NAA40 NBPF1 NCR3LG1 NDST1 NDUFA13 NDUFS8 NFKBIL1 NISCH NMT2 NPAS1 NPC1L1 NR3C1 NSMF OPLAH OSBPL2 OSER1 PBLD PCYT2 PDCD4 PDGFA PDIA2 PER3 PHKG2 PIGV PITX1 PIWIL2 PLA2G10 PLA2R1 PLEKHM3 PLEKHO1 PNPLA3 PPARGC1B PPP2R2D PPP6R2 PRKCZ PRR15L PRSS3 PYGL QPRT QRICH1 RAB11FIP1 RABAC1 RAD52 RAP1A RASSF4 RBP1 REM2 RNF213 ROM1 RPL41 RRAGC RRAGD RSRP1 SACK1A SENP5 SFI1 SGTA SH2B1 SHF SHLD1 SHTN1 SIPA1L3 SLAIN2 SLC25A47 SLC35G1 SLC46A1 SLC52A1 SLC7A8 SMCR8 SMPD3 SNPH SNTA1 SOCS4 SOX6 SOX7 SPHK2 ST8SIA6 STRN SUMF1 SUPT5H SUPT6H SYT17 SYTL3 TENT4B THAP7 TMEM17 TMEM25 TMEM52 TNFAIP2 TPPP TRAK1 TRIM38 TSC22D2 TSPAN17 TSPYL1 TTC36 TTC39B TULP3 TYMP UBAP1 UBE3C UBN2 UBR4 VAMP5 VNN1 VPS13A VPS18 VPS37D VPS51 XRCC4 XRN1 YAF2 YBX2 YOD1 YPEL2 YPEL3 ZCCHC14 ZCCHC2 ZNF35 ZNF493 ZNF626 ZNF879 ZNFX1 ZNG1A

Column: mmc1.xlsx-Supplementary_Table_2-Unnamed_15
Caption: Supplementary Table S1 to S5
Genes (179): ABCE1 ABLIM3 ADCY1 ADORA2B AEN ALDH1B1 ALG8 ALOX5 AMN1 ARID5B ASCL2 ATPAF1 AXIN2 B3GALT1 BARD1 BYSL C11orf65 C5orf34 CAMK1 CAPN2 CARD11 CCN2 CD200 CD24 CD8B CDH3 CDK2AP1 CDK4 CENPH CENPT CFAP70 CFTR CHLSN CHRM3 CITED4 CMTM3 CREG2 CSF1 CSRNP3 CX3CL1 CXCL11 DAPP1 DCBLD2 DCPS DCTPP1 DIS3L2 DMBT1 DNAH14 DNMT3B DTD2 DUT EEF2KMT EGR1 EIF3I ELP5 EPB41L2 EPHA4 EPOR ETS2 EVA1A F2R FARSB FBXL19 FECH FGFR4 FOSL1 GABRB2 GCG GCSH GDAP1 HES6 HLA-C HLA-F HPDL HPF1 HSD3B1 HSPBAP1 ICMT INHBB ITPR1 KCNJ2 KCNN4 KPTN LHB LPL LRRC8C MAK16 METTL15 MIEF2 MND1 MPHOSPH6 MPV17 MTBP MTHFD1L NBPF9 NDUFAF2 NEFH NKD2 NME1 NME5 NOLC1 NOP16 PAIP2B PALD1 PALM2AKAP2 PARM1 PCSK6 PGAM1 PHACTR1 PHLDA1 PHLDA3 PID1 PLAT PLCB1 PLCB4 POLD3 POLE3 POLR3G PPIL3 PRRC2A PSTPIP2 RAB15 RFC2 RFC4 RILPL2 RIMS3 RPF2 RPRML SAMD5 SAXO2 SEC61A2 SERPINF1 SETD4 SH3TC1 SLC16A7 SLC16A9 SLC25A12 SLC39A8 SOCS5 SOX9 SRGAP2C ST6GAL1 STRIP2 SWT1 SYNPR TBCEL TCAF2 TCOF1 TFCP2L1 THRB TLR4 TMA16 TMEM158 TNFRSF11A TNFSF9 TNS4 TOMM34 TPD52L1 TPRKB TRIAP1 TRIM69 TRIP6 TTC19 TTC39A TUBA1B TUBGCP3 UBASH3B UQCC6 WDR3 WDR36 YIPF1 ZKSCAN2 ZNF101 ZNF212 ZNF22 ZNF30 ZNF333 ZNF850 ZNF880

Column: mmc1.xlsx-Supplementary_Table_3-Unnamed_7
Caption: Supplementary Table S1 to S5
Genes (145): ABHD3 ACO2 ADH4 AKR1B10 ALDOB ALPK3 ANO5 ANPEP APOC3 AQP11 AQP3 ARMC7 ASAH2 ATG101 BMP8B BNIP3 BRICD5 C1orf210 C3 CADPS CCZ1B CDKN2B CDYL2 CEBPA CELF5 CHGA CHGB CHRFAM7A CIB2 CIDEB CLCA1 CNTN4 COL16A1 CSRP1 CTH CTSB CTSE CYP27A1 DAB1 DDC ENPEP EPB41L3 ERICH4 FABP2 FAM20C FAM50B FCGBP FGD5 FGF9 FLVCR1 FMO4 GATD3 GCG GNG4 GOLT1A GPA33 GRAMD4 GSTM4 GTF2A2 HPGD HSD3B1 IGSF23 IL17RB ISG15 ITLN1 KLC2 LEAP2 LGMN LIN7A LIPA LPCAT3 LRAT LRRC75B LYSMD2 MAF MAFB MAP3K10 MATN2 MME MON1A MRPL23 MRPS10 NDN NEURL3 NFKBIB NIBAN1 NLRP2 NTS PDGFA PDGFC PEPD PHLDB3 PHLPP2 PLSCR4 POLDIP2 POLE4 POMC PRAP1 PRCC PRKG2 PSMB6 PTGR1 PTPRD PXDC1 RAB17 RAB32 RAP1GAP RBP2 RHOC SCAND1 SEMA6C SERPINA4 SIGLEC15 SLC13A2 SLC28A2 SLC43A2 SLC6A19 SLC6A4 SLC9A2 SORBS3 SOWAHA SPART SPINK1 SPINK4 SST STAP2 STC1 STRADB SULT1C2 SYNE4 SYT7 TACSTD2 TBC1D17 TDP2 TEAD2 TEX261 TFF2 TMEM82 TP53INP2 TPH1 UGT2A3 UGT2B7 USP54 VPREB3 XDH

Column: mmc1.xlsx-Supplementary_Table_3-Unnamed_15
Caption: Supplementary Table S1 to S5
Genes (210): AASS ABCB4 ADAMTS9 ADAT2 AHI1 AHNAK2 AKAP10 ALCAM ALDH1A3 ANKRD18A ARHGAP10 ARHGAP23 ARHGAP29 ARHGEF7 ASNSD1 ASRGL1 ATAD2 B3GALT1 BAG2 BFSP1 BICD2 BLVRA BMP4 BNIP2 BRCA2 BRIX1 BUB1 C3orf70 C6orf141 CA4 CBX6 CCDC14 CCDC181 CCN2 CCSER1 CDC25C CDC42EP3 CENPE CENPF CENPK CENPU CEP128 CEP152 CEP290 CEP41 CEP44 CEP55 CEP83 CFAP263 CFAP91 CHST15 CIT CNTRL CRYBG3 DHFR DNAI4 DNMT1 DOCK4 DSC3 DSCC1 DUSP6 DZIP3 EBPL EEF1A1 EPHB1 FAM131B FAM169A FAM227A FAM81A FBXO5 FGF19 FKBP15 FOXJ1 GALNT11 GALNT18 GASK1B GNL3 GOLGA6L10 GRIN2B GTF2I GXYLT2 H1-2 H1-3 H1-4 H1-5 H2AC21 HELLS HIP1R HLA-DRB5 HMGN2 HOXA11 HOXA5 HOXA6 HOXA7 HOXA9 HOXB3 HOXB4 HOXB5 HOXB6 HOXB9 HSF4 HSPD1 IGF2BP3 IL1RN IL33 INPP4B INPP5D IPO4 ITGB3BP JPH1 KANSL1L KCTD1 KIAA0753 KIF20B KLK10 KLK7 LDHB LEF1 LINS1 LMLN LPCAT4 LRG1 LYPD6 MAP1B MEF2C MOK MPHOSPH9 MRE11 MTR MUC20 MYBL1 MYH10 MYOF MYRIP MYSM1 NCAPH NEIL3 NEK1 NEK5 NFXL1 NIN NPTXR NUDT6 NUPR1 ORC3 OTUD7A PACRGL PARM1 PCNT PLEKHH2 PMS2 POLN POLQ POLR3D PRH1 PRORP PSIP1 PTPN13 PYGL RAD51C RBM12B RBM5 RFX3 RINL RPL12 RPL17 RSRP1 RUVBL1 S100A2 SAXO5 SEMA3A SERTAD4 SETDB2 SKAP1 SLCO5A1 SMC1B SMC2 SMC4 SOD3 SPA17 SPATA13 SPICE1 SPIRE1 SRGAP1 STARD13 TAF4B TAMM41 TAS2R4 TASOR2 THAP6 TLR6 TNFSF9 TRABD2A TRIM45 TRIM6 TRMT11 TSPAN4 WDHD1 ZNF235 ZNF354B ZNF613 ZNF620 ZNF697 ZNF841 ZNF852 ZNF90 ZNG1B ZNHIT6 ZRANB3 ZSCAN23
